Paper: PMC9404081
Source: Rummagene, which extracts columns of genes from supplementary tables. Genes are given as human symbols even where the study used another organism, and not in the table's order.

Column: main.pdf-12-Gene_name
Genes (49): FBXW11, NTRK3, ACAT1, EIF2AK1, ABCC9, CLEC14A, CLDN1, SQLE, CYP1A2, UBE2D2, CACNA1C, OLR1, IL23R, TRADD, CLCA4, ADAM17, ITGB8, STX1A, MICB, LRP8, PSME1, VTI1A, RAB11A, HERC1, KCNQ1, VPS37B, IL2RA, PSD2, ADAM9, VTCN1, UBE2G1, HSP90B1, CHST4, DPP10, NECTIN4, CREB3, CHST2, HERC4, CDKN1A, CAPZB, CYTH1, ITGB6, BCL2, ITGB3, MGAT2, PLXNA2, COL18A1, HLA-DRA, UGT1A1

Column: main.pdf-12-Gene_name_1
Genes (53): SCARB2, CDKN1B, MYH7, PSMD14, ACLY, ALDH2, ZFPL1, CYYR1, GPC5, CHMP2A, UBE2E1, MRC1, FDFT1, CXCL11, PTPRB, TPCN2, SLC22A8, SLC26A7, MGST1, COX8A, EXTL2, CLTA, POMP, DERL2, PGP, NME2, NFAM1, ARPC2, GRM2, CHST3, MMP24, PSMB1, ARF1, ST14, LAMA2, MEP1B, PRLR, EXTL1, PSMC5, EFNB2, EFNB3, CAPN12, FGFR4, SEC61G, PRSS8, HSPA8, MAPK3, SNF8, EPN2, IL5RA, FCER2, UBE2K, COX8C

Column: main.pdf-13-Gene_name
Genes (34): RRBP1, PRKCSH, CD47, LMAN1, EPHA2, CD34, VAPB, EXT2, CD3G, SYK, GMPS, IL2RA, FMO5, CD1B, PTPRR, RASA2, ESAM, LAT, NTRK1, AREG, IL5RA, CCN1, HSP90AB1, BAD, CDK6, RAF1, ACVR1, CD3D, STX3, NDST4, FLT3, NDST2, BMPR2, LILRB2

Column: main.pdf-13-Gene_name_1
Genes (31): CD70, TGFA, NDST3, CD300LD, EPHA8, DCC, SP100, IL9R, CD38, RET, FNTA, PREB, XYLT2, IL23R, CDKN1B, NTRK2, CREBBP, ERBB3, PDIA6, ICOS, NRG2, SIL1, PSMD11, FMO4, EDAR, CTLA4, JAM3, THY1, CKAP4, AMHR2, CD74

Column: main.pdf-14-Unnamed_0
Genes (32): VCAM1, EPS15, ICAM1, FOXF1, NRG1, KRT4, DNM1, CLEC4G, ASGR1, ENPEP, AXL, MYRF, ACTA2, IGSF21, LRP1, EFNB1, SNX5, VEGFA, TAGLN, LRP5, MRC2, LDLR, FABP4, DPP6, MYH11, ALDH1A2, CLEC5A, PDPN, ANXA3, APLP1, MYH2, SNCA

Column: main.pdf-15-Gene_name
Genes (22): FGFR3, ONECUT1, HEXIM1, GLCE, JUN, MERTK, ERBB2, TM4SF1, TFRC, SLC10A4, BAMBI, GRM8, XYLT1, MXRA8, TRHDE, PCSK5, CD8A, ALK, EXTL1, ITGA2, ECE1, GOLM1

Column: main.pdf-15-Gene_name_1
Genes (22): DAG1, EXT1, ITGA4, MS4A7, EPCAM, CSF1R, BSG, ITGB1, ERAP1, DNM2, TRPM3, CHPF2, CSF1, MEGF11, CHST1, IL7R, HMOX1, FOLH1, MEP1A, BET1, NDST1, SPARCL1

Column: main.pdf-16-Unnamed_1
Genes (43): SIGLEC1, IGF1R, INSR, OSMR, FOXL1, XBP1, CXCL10, BAK1, BAX, IL21R, UBA2, NRCAM, CD55, TYRO3, MAGEA4, COX7B, MET, NEDD4, ZPBP, IL33R, KRT5, PLD6, VCP, WWP1, MCL1, SGCB, CNMD, ATF6B, GP2, IDO1, CUBN, ERBB4, EGF, VIM, NEUROG3, CLIC4, TFR2, GDF15, APOA1, SGPL1, CCDC78, CANX, CALR

Column: main.pdf-17-Gene_name
Genes (6): NCAM1, SCARB1, SLC10A1, HAVCR1, NOTCH2, LAMP1

Column: main.pdf-17-Gene_name_1
Genes (7): OCLN, PVR, CX3CR1, HMGB1, RPSA, NGFR, PHB1
